Paper: PMC6776832
Gene lists read by software from the paper's tables and supplementary files (Rummagene). Names were converted to human gene symbols, whatever the organism studied; row order is not kept.

Column: Table_3.xlsx-annotation_for_CpGs-Symbol
Caption: respective genes and the coefficients of these CpGs were also shown (Figure 3B and **Supplementary Table 3**)  Click here for additional data file
Genes (29): ATOH1, ATP5IF1, CACFD1, CBLN2, CCDC70, CHAT, CRH, CRYGN, DLX5, ELL3, FLRT1, GATA4, H3C4, IFI35, INPP5B, LGALS3BP, MRPS33, MRTO4, OSBPL5, PCDHB14, POLR2D, RBM15B, SLC27A2, SSBP3, SULT1C2, THSD4, TMEM130, TXN, ZNF696
